Source: Rummagene, which extracts columns of genes from supplementary tables. Genes are given as human symbols even where the study used another organism, and not in the table's order.

Genes (41): KRTAP12-3, ITGB1, KIF11, HNRNPC, AQR, SF3B2, PRPF8, CRNKL1, FAM24A, FKBP6, PSMD3, SNRPB, SF3B4, SNRPD3, CDC40, AURKA, MCM10, RPA2, ZNF16, SNRPA1, CDC5L, SF3A1, SF3A2, RRM2, POLR2I, SNW1, LSM2, LRP1B, IK, SNRPD1, PABPC4, WBP11, XAB2, CENPE, SART1, RPA1, CLSPN, TIMELESS, BRD8, RRM1, CASP8AP2
Column: v1.xml-Table_1-Category

Paper: PMC2772893
